Paper: PMC5630034
Source: Rummagene, which extracts columns of genes from supplementary tables. Genes are given as human symbols even where the study used another organism, and not in the table's order.

Column: supp_gr.212373.116_Supplemental_Table_S4.docx-0-gene
Caption: Supplemental Material
Genes (6): AMOTL1 CEP57 CWC15 DEUP1 FAT3 IZUMO1R

Column: supp_gr.212373.116_Supplemental_Table_S5.docx-0-gene
Caption: Supplemental Material
Genes (15): CAMK4 CCNJL CDKL3 CXCL14 DIAPH1 DOCK2 EPB41L4A FAF2 FBN2 MGAT1 NUDT12 RANBP17 RMND5B SNX2 SPINK5
